Gene lists read by software from the paper's tables and supplementary files (Rummagene). Names were converted to human gene symbols, whatever the organism studied; row order is not kept.

Genes (5): ATXN3, CNBP, DMPK, HTT, TWNK
Column: v1.xml-Table_1-Disease

Paper: PMC5693308
